Source: Rummagene, which extracts columns of genes from supplementary tables. Genes are given as human symbols even where the study used another organism, and not in the table's order.

Genes (12): WT1, TBP, IGFBP3, TP53, UBC, CDKN1A, GAPDH, BCL2L1, EGLN3, AIFM2, TIMP1, GADD45B
Column: pone.0340465.s005.pdf-0-NOS2

Paper: PMC12857938
